Paper: PMC2246208
Source: Rummagene, which extracts columns of genes from supplementary tables. Genes are given as human symbols even where the study used another organism, and not in the table's order.

Column: cc6175.nxml--Cluster_Patient_Isolate
Caption: presentations in addition to the HSV-1-associated ones and outcome were recorded (Tables 1 and **2**)  Clinical and virologic characteristics of patients with herpes simplex virus type 1 detection in respiratory specimensC1C2C3C4C5C6C7C8
Genes (6): C6, C3, C2, C5, C7, C4A
